Paper: PMC5933750
Source: Rummagene, which extracts columns of genes from supplementary tables. Genes are given as human symbols even where the study used another organism, and not in the table's order.

Column: pone.0196666.s003.xlsx-Feuil1-Unnamed_2
Caption: in LA from patients with AF [55], and could explain the down-regulation of miR-133a (**S3 Table**)  List of miRNA differentially expressed in left atria of patients suffering from AF.miRNA I.D are from http://www.mirbase.org/; miRNA host gene determinations are from http://mirstart.mbc.nctu.edu.tw/browse.php. Host gene fold changes are from Doñate Puertas R et al. Transl Res. 2017 Jun;184:57–67.(XLSX)  Click here for additional data file
Genes (12): CCPG1, CLCN5, COPZ1, DALRD3, EGFL7, FBXL18, FOCAD, MCM7, NFYC, PPARGC1B, SEC24B, SKA2
